Paper: PMC10038324
Gene lists read by software from the paper's tables and supplementary files (Rummagene). Names were converted to human gene symbols, whatever the organism studied; row order is not kept.

Column: uxad002_suppl_supplementary_material.docx-0-Locus
Caption: of the Belgian Diabetes Registry who enrolled patients for this study are listed in **Supplementary Material**  Click here for additional data file
Genes (7): CLEC16A CTLA4 IL2RA INS PTPN2 PTPN22 SH2B3
